Gene lists read by software from the paper's tables and supplementary files (Rummagene). Names were converted to human gene symbols, whatever the organism studied; row order is not kept.

Genes (8): FOXP3, LAG3, ENTPD1, HAVCR2, CTLA4, CD47, GZMB, TIGIT
Column: tlcr-15-10-308-supplementary.pdf-1-Marker

Paper: PMC13743455
